Paper: PMC12653497
Gene lists read by software from the paper's tables and supplementary files (Rummagene). Names were converted to human gene symbols, whatever the organism studied; row order is not kept.

Column: jfb-16-00395.nxml-Table_1-Gene
Genes (7): COL1A1, EFEMP2, FBLN5, FBN1, LOX, LOXL1, RPS9
